Paper: PMC12260095
Gene lists read by software from the paper's tables and supplementary files (Rummagene). Names were converted to human gene symbols, whatever the organism studied; row order is not kept.

Column: 41419_2025_7847_MOESM3_ESM.docx-0-Unnamed_0
Genes (9): GAPDH, HDAC3, BECN1, HDAC5, ATG7, DHX9, ULK1, HDAC6, ATG5
